Source: Rummagene, which extracts columns of genes from supplementary tables. Genes are given as human symbols even where the study used another organism, and not in the table's order.

Genes (5): C3, C5, C7, C6, C4A
Column: qims-14-04-3044.nxml-Table_3-Vertebral_level; qims-14-04-3044.nxml-Table_4-Vertebral_level

Paper: PMC11007526
